Paper: PMC5762309
Source: Rummagene, which extracts columns of genes from supplementary tables. Genes are given as human symbols even where the study used another organism, and not in the table's order.

Column: oncotarget-08-111110-s002.xlsx-Sheet1-Supplemental_Table_2_Kinome_wide_selectivity_profiling_of_CHMFL-KIT-031_with_DiscoverX_s_KINOMEScanTM_technology
Caption: 468 kinases/mutants at the concentration of 1 μM (S score (1)=0.01) (Figure 1C and **Supplementary Table 2**)
Genes (359): AAK1 ABL2 ACVR1 ACVR1B ACVR2A ACVR2B ACVRL1 AKT1 AKT2 AKT3 ALK ANKK1 AURKA AURKB AURKC AXL BLK BMP2K BMPR1A BMPR1B BMPR2 BMX BRAF BRSK1 BRSK2 BTK BUB1 CAMK1 CAMK1D CAMK1G CAMK2A CAMK2B CAMK2D CAMK2G CAMK4 CAMKK1 CAMKK2 CASK CDC42BPA CDC42BPB CDC42BPG CDK11A CDK11B CDK13 CDK14 CDK15 CDK16 CDK17 CDK18 CDK2 CDK3 CDK4 CDK5 CDK7 CDK8 CDK9 CDKL1 CDKL2 CDKL3 CDKL5 CHEK1 CHEK2 CHUK CILK1 CIT CLK1 CLK2 CLK3 CLK4 COQ8A COQ8B CSF1R CSK CSNK1A1 CSNK1A1L CSNK1D CSNK1E CSNK1G1 CSNK1G2 CSNK1G3 CSNK2A1 CSNK2A2 DAPK1 DAPK2 DAPK3 DCLK1 DCLK2 DCLK3 DDR1 DDR2 DMPK DSTYK DYRK1A DYRK1B DYRK2 EGFR EIF2AK1 EIF2AK2 EPHA1 EPHA2 EPHA3 EPHA4 EPHA5 EPHA6 EPHA7 EPHA8 EPHB1 EPHB2 EPHB3 EPHB4 EPHB6 ERBB2 ERBB3 ERBB4 ERN1 FER FES FGFR1 FGFR2 FGFR3 FGFR4 FGR FLT1 FLT3 FLT4 FRK FYN GAK GRK1 GRK2 GRK3 GRK4 GRK7 GSK3A GSK3B HASPIN HCK HIPK1 HIPK2 HIPK3 HIPK4 HUNK IGF1R IKBKB IKBKE INSR INSRR IRAK1 IRAK3 IRAK4 ITK KDR KIT LATS1 LATS2 LCK LIMK1 LIMK2 LRRK2 LTK LYN MAK MAP2K1 MAP2K2 MAP2K3 MAP2K4 MAP2K5 MAP2K6 MAP2K7 MAP3K1 MAP3K10 MAP3K11 MAP3K13 MAP3K15 MAP3K19 MAP3K2 MAP3K20 MAP3K3 MAP3K4 MAP3K5 MAP3K6 MAP3K9 MAP4K1 MAP4K2 MAP4K3 MAP4K4 MAP4K5 MAPK1 MAPK10 MAPK15 MAPK3 MAPK7 MAPK8 MAPK9 MAPKAPK2 MAPKAPK5 MARK1 MARK2 MARK3 MARK4 MAST1 MATK MELK MERTK MET MINK1 MKNK1 MKNK2 MST1 MST1R MTOR MUSK MYLK MYLK2 MYLK4 MYO3A MYO3B NEK1 NEK10 NEK11 NEK2 NEK3 NEK4 NEK5 NEK6 NEK7 NEK9 NIM1K NLK NTRK1 NTRK2 NTRK3 NUAK1 NUAK2 OSR1 PAK1 PAK2 PAK3 PAK4 PAK5 PAK6 PDGFRA PDGFRB PDPK1 PHKG1 PHKG2 PI4KB PIK3C2B PIK3C2G PIK3C3 PIK3CA PIK3CB PIK3CD PIK3CG PIKFYVE PIM1 PIM2 PIM3 PIP4K2B PIP4K2C PIP5K1A PIP5K1C PKMYT1 PKN1 PKN2 PLK1 PLK2 PLK3 PLK4 PRKCD PRKCE PRKCH PRKCI PRKCQ PRKD1 PRKD2 PRKD3 PRKG1 PRKG2 PRKX PTK2 PTK2B PTK6 RAF1 RET RIOK1 RIOK2 RIOK3 RIPK1 RIPK2 RIPK4 ROCK1 ROCK2 ROS1 RPS6KB1 SBK1 SGK1 SGK2 SGK3 SIK2 SIK3 SLK SNRK SRC SRMS SRPK1 SRPK2 SRPK3 STK10 STK11 STK16 STK17A STK17B STK24 STK25 STK26 STK3 STK32A STK32B STK32C STK33 STK35 STK36 STK38L STK39 SYK TAOK1 TAOK2 TAOK3 TBK1 TEC TEK TESK1 TGFBR1 TGFBR2 TIE1 TLK1 TLK2 TNIK TNK1 TNK2 TNNI3K TRPM6 TSSK1B TSSK3 TTK TXK TYRO3 ULK1 ULK2 ULK3 VRK2 WEE1 WEE2 WNK1 WNK2 WNK3 WNK4 ZAP70
